Source: Rummagene, which extracts columns of genes from supplementary tables. Genes are given as human symbols even where the study used another organism, and not in the table's order.

Genes (725): A4GALT, ABCA12, ABCB4, ABITRAM, ACER3, ACTR6, ADAMTS12, ADAMTS15, ADAMTSL3, ADCY8, ADGRF3, ADGRG7, ADRA2A, AFAP1L1, AHCTF1, AHSA1, AKAP11, AKR1B10, ALKBH3, ALPG, ALPK3, AMER2, ANK2, ANKRD12, ANKRD50, ANKS6, ANKZF1, AOC2, AP3B2, APC, APOB, ARFGEF3, ARHGAP20, ARID1A, ARL5C, ARL6IP6, ARMC5, ARMCX1, ARR3, ASH1L, ATG4C, ATM, ATP2A1, ATP8A2, ATP8B2, ATXN2, AUTS2, BAHCC1, BAIAP3, BANP, BCKDHA, BCOR, BDNF, BIRC6, BPTF, BRCA2, BRD10, BRPF3, BSN, BTBD1, BTG2, BTN2A1, BTN2A2, C16orf89, C2CD3, C5orf22, C6, C6orf118, C7orf25, C8orf48, C9orf40, CAB39, CACNA1B, CACNA1F, CACNG1, CALCR, CAMSAP3, CAND1, CAND2, CAP2, CAPN1, CAPN9, CASD1, CATSPERT, CAVIN1, CBY2, CCDC138, CCDC166, CCDC93, CCL26, CD1B, CD40LG, CDC34, CDCA4, CDCA5, CDH12, CDH2, CDH4, CDKN1C, CDSN, CECR2, CEL, CENPF, CENPT, CEP170, CEP350, CFAP251, CFHR2, CFP, CHD4, CHD6, CHGA, CHIT1, CHLSN, CHRNB3, CHRNG, CHST1, CHST9, CLASRP, CLCN1, CLCN7, CLDN1, CLDN16, CLPTM1, CLTCL1, CLVS2, CNGA3, CNTN3, CNTNAP4, COL12A1, COL16A1, COL22A1, COL3A1, COL4A1, COL4A4, COL5A1, COL9A3, COLGALT2, COQ10B, CPEB2, CPVL, CRTAC1, CRYBG3, CSRP2, CTBS, CTNNA2, CTNND1, CUL9, CUTA, CYP2D6, CYP2R1, CYTIP, DAPK1, DCAF4L2, DCAF5, DCAF6, DCST2, DDB1, DENND4B, DES, DGKB, DGKG, DHX58, DIDO1, DISC1, DLD, DLGAP4, DMBX1, DMWD, DNAH1, DNAH11, DNAH14, DNAH5, DNAH7, DNAH8, DNAH9, DNMT3L, DOCK4, DOCK6, DRC11, DSG3, DTL, DTX1, DUOXA1, DUSP14, EBF2, ECPAS, EDAR, EDDM3A, EEF1A2, EFCAB12, EFCC1, EFHD1, EFR3A, EHD1, EHF, EIF5B, ELAC2, ELAPOR1, EPB41L1, EPCAM, EPHA3, EPHA5, EPHA7, EPHB4, ERBB4, ERICH2, EVC2, EXOC3L1, EYS, F8, FAM120C, FAM13B, FAM193A, FAM20C, FANCD2, FANCI, FARP1, FASTKD4, FAT2, FAT4, FBXL18, FBXO40, FDFT1, FHIP1B, FKBPL, FMC1-LUC7L2, FMN2, FMR1, FN1, FNBP4, FOXB1, FRAS1, FRY, FURIN, FUT6, FYCO1, GALM, GALNT5, GAREM2, GARIN3, GART, GCC2, GCN1, GGCX, GJA1, GJA10, GKN1, GLI3, GLT8D1, GLT8D2, GMEB2, GMIP, GPHN, GPR157, GPR34, GPRC5C, GPRC6A, GPX6, GRIK2, GRIN1, GRK2, GRK5, GRN, GTF3A, GTPBP1, H2BW2, H4C3, HAAO, HACE1, HAPLN3, HARS2, HBS1L, HCRTR1, HDX, HEMK2, HINFP, HIPK3, HK3, HLA-A, HOMER3, HOXD12, HRH2, HTR3B, HTRA4, HUNK, HYDIN, IARS1, IFI16, IFIT2, IFRD2, IGSF10, IGSF3, IKZF5, IL12B, IL17RA, IL1RAPL1, INO80B, INSL6, INTU, IQCC, IQGAP3, IRF1, IRF2BPL, IRS1, ITLN2, ITPR1, ITPR2, KANK2, KBTBD13, KCMF1, KCNA5, KCND3, KCNJ11, KCNJ13, KCP, KDM1A, KIF16B, KIF1B, KIF6, KIR2DL1, KLF13, KLHL1, KLHL13, KLHL33, KLK11, KLK14, KLK15, KMT2A, KMT2E, KNL1, KRABD3, KRT25, KRT27, KRT40, KRT79, KRTAP10-7, LAMB3, LARP7, LAS1L, LCT, LEMD1, LGI1, LILRA1, LILRB5, LIMD1, LIPE, LMF1, LRIT3, LRP5, LRRC14, LRRC34, LRRC37B, LRRC58, LRRC61, LRRIQ1, LRTM3, LTBP4, LYSET, MACF1, MAGEB4, MAN2B2, MAP10, MAP2, MAP3K5, MAPDA, MAPK7, MBOAT2, MBTD1, MDH1, MED1, MEF2C, MEMO1, MFRP, MFSD11, MGAT4A, MGLL, MIA3, MICU3, MIDEAS, MIF, MIOX, MMP24, MMP8, MN1, MORN1, MROH5, MRPS14, MSX1, MTHFD2L, MTMR1, MTMR14, MTMR3, MTMR6, MTUS2, MUC16, MUC3A, MUC5AC, MYBPC3, MYEF2, MYH3, MYO10, MYO1F, MYO9B, MYOM1, MYOM3, MYSM1, NAA30, NAALADL1, NAALADL2, NACA, NAGLU, NARS2, NBAS, NCAM1, NCOA5, NDEL1, NEB, NEK10, NEUROD4, NFASC, NHS, NLRC3, NLRP7, NOL6, NPR1, NPY5R, NR2F1, NR4A3, NSL1, NUAK2, NUP214, NUPR2, NWD2, NYAP1, OBSCN, OR10A7, OR13F1, OR2L3, OR4K2, OR51B6, OR52J3, OR56A3, OR6C1, OR7A5, OR9K2, OTOF, OTOGL, OTUD6A, OVCH1, P2RX6, P4HA3, PAGE2, PAPPA2, PARP4, PAX7, PAXBP1, PCDH15, PCDH7, PCDH9, PCDHA3, PCDHB15, PCDHB2, PCDHGA11, PCF11, PCGF3, PCLO, PDCD11, PDE3A, PDE4DIP, PDE5A, PDE7A, PDLIM5, PDPR, PDZRN4, PER1, PHF8, PHLDB1, PHYHD1, PIK3C2G, PIK3CA, PIK3R3, PIK3R4, PKD1, PKD1L1, PKD1L3, PKP4, PLA2G4F, PLCB2, PLEKHM2, PLEKHN1, PLK3, PLS1, PLXNA4, PML, PNKP, PNMT, POLR1A, POLR3C, POM121, POM121C, POTEE, POU4F2, PPEF2, PPFIBP2, PPM1G, PPP2R2C, PPP2R5D, PPP4C, PREX2, PRG4, PRKAG3, PRR12, PRR23A, PRR27, PRRC2C, PRSS35, PRTG, PSME2, PTPN5, PTPRK, PTPRM, PTPRQ, PTPRS, PTPRU, RAB3GAP1, RADIL, RAI2, RANBP2, RANBP6, RANGAP1, RAP1GDS1, RARG, RASAL3, RB1, RBM15B, RBM33, RBM38, RBMXL3, RBP3, RCAN2, RCOR2, RGMA, RGS12, RGS3, RHNO1, RIMBP2, RIMS1, RIPOR3, RNASE3, RNF169, RNF213, RPTOR, RSBN1L, RSPO4, S1PR3, SACK1H, SALL1, SBNO2, SCAF8, SCAP, SCG5, SCN1A, SCN4A, SCN9A, SCPEP1, SDSL, SEC31B, SEMA4C, SEMA5A, SF3B4, SFMBT1, SGSM1, SHANK2, SHANK3, SHBG, SIGLEC1, SIRPB2, SLA2, SLC10A3, SLC17A8, SLC22A16, SLC25A1, SLC25A13, SLC25A36, SLC25A46, SLC2A9, SLC30A8, SLC34A2, SLC44A4, SLC45A4, SLC5A9, SLC7A11, SLX1B, SMAD1, SMAP1, SMC1B, SMPD3, SNAPC1, SNORC, SNX13, SNX19, SNX33, SOX9, SPG11, SRRM2, SS18L1, SSC5D, SSUH2, STARD13, STARD9, STX11, STX4, STXBP5, STXBP5L, SULF1, SUPT20H, TARS1, TBC1D1, TBC1D25, TBC1D8, TCEAL2, TCF20, TCP11L1, TEKTL1, TEX14, TEX55, TFAP2C, TGOLN2, THBS3, THOC5, THRA, TIGD4, TMED9, TMEM131, TMEM132B, TMEM132E, TMEM230, TMEM255B, TMEM26, TMEM51, TMEM8B, TMPRSS2, TMPRSS9, TMX2, TNC, TNKS2, TNRC18, TOP2A, TP53, TPBG, TPD52, TPRG1, TRAF5, TREM1, TRHDE, TRIM14, TRIM17, TRIM52, TRIP4, TRMT2A, TRPM4, TSLP, TSPEAR, TTBK1, TTC29, TTC8, TTN, TUBA4A, TYK2, UBB, UBC, ULK4, UNC50, USH1G, USP42, UTP20, UTRN, VCAN, VIT, VSX2, VTN, VWC2L, WBP1, WEE1, WFS1, WNT7B, WRAP53, WWC3, ZBTB39, ZBTB7C, ZC3H13, ZDHHC24, ZFAND3, ZFHX4, ZFYVE28, ZIC1, ZNF112, ZNF133, ZNF180, ZNF229, ZNF281, ZNF416, ZNF419, ZNF451, ZNF517, ZNF541, ZNF578, ZNF586, ZNF629, ZNF680, ZNF687, ZNF726, ZNF737, ZNF771, ZNF800, ZNF816-ZNF321P, ZNF831, ZNF841, ZNF850, ZNF91, ZP4, ZSCAN18, ZSCAN5A, ZSCAN5B
Column: 13073_2019_654_MOESM2_ESM.xlsx-HCA46_tsv-gene_name

Genes (939): A1BG, A2M, A4GALT, ABCA12, ABCA13, ABCA7, ABCB1, ABCB5, ABLIM2, ACACB, ACAN, ACBD5, ACER2, ACOT1, ACRBP, ACSS1, ACTBL2, ACTR1A, ACTR3C, ACTR8, ADAD1, ADAD2, ADAMTS16, ADCY2, ADCY5, ADGRA3, ADGRV1, AFAP1L2, AGAP2, AGGF1, AGO2, AGO3, AHNAK, AHNAK2, AIM2, AK2, AKAP13, AKAP6, AKNA, AMER3, AMHR2, AMIGO3, ANAPC7, ANGPT4, ANGPTL4, ANHX, ANK3, ANKMY2, ANKRD11, ANKRD17, ANKRD2, ANKRD30B, ANKRD35, AP1B1, APC, APOBEC3B, AQP8, ARAP1, ARF5, ARFGEF1, ARHGEF26, ARHGEF7, ARMC9, ARRDC2, ASAP1, ASF1A, ASIC4, ASIC5, ASTE1, ASXL3, ATG4B, ATOH8, ATP10A, ATP11A, ATP2A2, ATP5MC2, ATP6V0A2, ATP7A, ATP7B, ATP8A1, ATP9A, AUTS2, BBS9, BCAN, BCLAF3, BEAN1, BICRA, BMF, BMP5, BMS1, BOP1, BPIFB6, BPTF, BSN, BTNL2, BTNL9, C1QTNF2, C20orf141, C20orf173, C2orf42, C6orf132, CA3, CACNA1B, CACNA1H, CACNA2D2, CACNG5, CADM1, CADM3, CADPS2, CAPNS2, CAPRIN2, CASKIN2, CASR, CBLL2, CCAR2, CCDC121, CCDC150, CCDC3, CCDC42, CCDC71L, CCDC88A, CCDC92, CCIN, CCL4L1, CCNE2, CCNF, CCP110, CCSER2, CCT8L2, CD163L1, CD1A, CDH10, CDH24, CDHR3, CDK5R2, CEACAM8, CEL, CENPF, CEP120, CEP126, CEP164, CEP55, CERT1, CETP, CFAP46, CFAP69, CHD6, CHPF2, CHRNB2, CHST15, CHST2, CHST5, CHURC1-FNTB, CIT, CLASP2, CLDND2, CLPTM1, CMAS, CMPK2, CMTM4, CMYA5, COBLL1, COG7, COL11A1, COL12A1, COL19A1, COL1A2, COL20A1, COL6A1, COL6A3, COL6A5, COQ2, CPAMD8, CPLX3, CPNE5, CPSF7, CPTP, CRELD2, CRTAC1, CRTC1, CRYAB, CRYGD, CSMD1, CSMD2, CSMD3, CSRP2, CSTF3, CTNND2, CUL9, CXCR4, CYFIP1, CYLC2, CYP8B1, CYSLTR2, DAND5, DBH, DCANP1, DCHS2, DCTPP1, DCUN1D1, DCX, DDB2, DDHD1, DDX10, DDX11, DDX19A, DDX60, DEAF1, DGKH, DHDH, DHRS4, DHX32, DIP2C, DIS3L2, DLGAP3, DLX3, DMXL2, DNAH11, DNAH3, DNAH5, DNAH6, DNAJB1, DNAJB13, DNAJC24, DOC2A, DOLK, DPP4, DSCAM, DSP, DUOX1, DUSP16, DXO, DYNC2H1, DYSF, E2F1, ECM1, ECPAS, EDDM3A, EDEM1, EDRF1, EFCAB13, EFR3A, EHD3, EID1, EIF2AK3, EIF2AK4, EIF5B, ELF2, ELOA2, ELP1, EMC1, EMC10, EML6, ENTPD1, EP300, EP400, EPHB4, EPPIN, ERG, ERICH3, ERICH5, ETHE1, EXOG, FAM161B, FARSB, FAT4, FBN3, FBXL3, FBXO22, FBXO27, FBXW7, FCER2, FDXR, FGB, FGD1, FIGLA, FLRT2, FLT1, FLT4, FMN1, FMN2, FNDC1, FNDC3A, FNDC8, FNDC9, FNTB, FOCAD, FOLR3, FPR1, FRMD7, FRMPD3, FSD1, FURIN, G2E3, G6PC2, G6PD, GAB3, GABPB2, GALK1, GALNT15, GALR3, GARIN3, GBP2, GBX1, GDF11, GFM2, GGA2, GIGYF2, GIMAP8, GLI2, GLI3, GLRA1, GNAQ, GNB5, GOLGA6L2, GPATCH1, GPLD1, GPN1, GPR142, GPR158, GPR37, GRAMD2A, GREB1, GRID2, GRINA, GRIP1, GRM8, GSDMC, GTF3C1, H3C7, HAUS2, HAUS3, HDHD5, HEATR5A, HEBP2, HELLS, HEPACAM, HEPHL1, HEYL, HHLA2, HID1, HINT2, HIVEP1, HIVEP2, HK2, HLA-A, HLCS, HMGXB4, HMOX1, HNRNPA1, HPGDS, HR, HRC, HS1BP3, HS3ST4, HSPA9, HSPH1, HTR1A, IER5L, IFNA4, IGDCC4, IGFBP1, IGFN1, IGSF1, IGSF10, IGSF9B, IHH, IL17C, IL25, IMPG1, INAFM1, INF2, INPP5F, INSR, INSYN2A, INTU, IP6K3, IRS1, IRX2, ITGA9, ITGB4, ITIH1, ITIH5, JADE2, JARID2, JDP2, KCNA6, KCNB2, KCNE4, KCNG4, KCNIP4, KCNJ2, KCNK13, KCNK6, KCNMB1, KCNQ5, KDM4B, KDM5A, KHDRBS2, KIAA1549, KIF16B, KIF24, KIF9, KIFC2, KIR2DS2, KLF16, KLHDC10, KLHL32, KLK11, KLK4, KMT2B, KMT2C, KMT2D, KRT34, KRT36, KRT74, KRT85, KRTAP10-9, KSR1, KTN1, L3MBTL3, L3MBTL4, LAG3, LAIR1, LAMA5, LAMB1, LAMB3, LARGE2, LCA5, LCN10, LCT, LETM1, LHFPL2, LIG1, LIMK2, LIPE, LMNTD2, LPA, LRP1B, LRP5, LRP6, LRRC2, LRRFIP2, LRRIQ1, LRRN1, LY6H, MAGEC1, MAMSTR, MAN1B1, MAN2B2, MAN2C1, MAP1A, MAP3K1, MAP4K4, MAP7, MAPKAPK2, MARCHF11, MARVELD3, MASP1, MAST4, MBD2, MCAM, MCF2L, MCMDC2, MCPH1, MED13, MED25, MEF2D, MELTF, MEST, MET, METTL21C, METTL25B, MIMS1, MINAR1, MINDY1, MLLT11, MMADHC, MMP17, MN1, MOK, MPDZ, MPHOSPH10, MROH1, MROH2B, MRPL39, MSANTD2, MSH3, MST1, MTA2, MTCL1, MTFR2, MTO1, MTRFR, MUC15, MUC17, MUC21, MUC3A, MUC4, MUC5AC, MUC5B, MUC6, MUTYH, MYEF2, MYH10, MYH11, MYH2, MYH6, MYH7, MYH8, MYLK, MYO16, MYO18B, MYO1A, MYO5C, MYT1, N4BP1, NALCN, NANS, NAPB, NARS2, NAV2, NCAPD3, NCOA6, NCOA7, NCOR2, NEIL2, NEK10, NEK11, NELFA, NELL2, NEMF, NEU1, NKX6-1, NMRAL1, NOL4, NOL4L, NOTCH1, NPAS3, NPBWR1, NPNT, NR2C2, NR3C2, NRG1, NRG3, NRXN1, NSMF, NUDCD1, NUMBL, NUP153, NUP205, NUP42, NUTM1, NYX, OASL, OBSCN, OR10A5, OR10H4, OR1J2, OR1N2, OR4X1, OR52E4, OR56A3, OR5AK2, OR5D16, OR5M8, OR6S1, OR6Y1, OR8D4, OR8S1, OS9, OXA1L, PABPC3, PABPC4, PACRG, PACSIN1, PAQR6, PARP12, PARP15, PARPBP, PASD1, PATZ1, PCBP4, PCDHA3, PCDHA7, PCDHA9, PCDHB12, PCDHB13, PCDHGB7, PCLO, PCSK4, PDE4DIP, PDIA2, PDPR, PEAK1, PEX12, PEX26, PEX5L, PGBDF, PHRF1, PIEZO1, PIK3CA, PIP5KL1, PITPNM2, PITX3, PKD1L1, PKN1, PLA2G4D, PLAUR, PLEC, PLEK, PLEKHG4B, PLIN4, PLTP, PLXDC1, PLXNA3, PML, POC5, PODXL, POLA2, POLL, POLR1A, POLR3B, POTEE, PPFIA2, PPM1H, PPP1R36, PPP3CC, PRAMEF14, PRDM13, PRDM6, PRG4, PRKACB, PRKCB, PRKCE, PRKDC, PROKR2, PROX1, PRR14, PRR23A, PRR5-ARHGAP8, PRSS54, PRSS57, PSEN1, PSMD4, PSMD5, PSME3, PTCHD3, PTCRA, PTGR1, PTPN18, PTPRB, PTPRG, PTPRK, PTPRN, PTPRN2, PTPRZ1, PUS7L, R3HCC1L, RADIL, RAG1, RALGAPA1, RAP1GDS1, RASAL1, RASAL3, RASGEF1C, RBBP8NL, RBKS, RBM20, RBM44, RBP3, RCE1, RECQL5, REV3L, RFC1, RFWD3, RGL3, RGP1, RGPD8, RICTOR, RIGI, RINT1, RMP64, RNF123, RNF208, RNF217, RORC, ROS1, RP1L1, RPGRIP1, RPL10, RSPH4A, RTEL1, RUNDC1, RYR3, S1PR3, SALL3, SAMD10, SART3, SASH1, SATB2, SBF1, SBNO2, SCAF11, SCG5, SCMH1, SCN11A, SCN3A, SCN7A, SCNM1, SEC16A, SEC24B, SEMA3E, SEMA3G, SEMA6C, SEMA6D, SEPTIN4, SERPINA5, SERPINA7, SERPINA9, SERPINE3, SERPINF2, SERPINI1, SGO2, SGSM2, SH3PXD2A, SHANK2, SHANK3, SHROOM1, SIDT1, SIGIRR, SIKE1, SLC11A1, SLC22A14, SLC23A2, SLC25A19, SLC2A4RG, SLC36A2, SLC38A3, SLC4A9, SLC6A18, SLC8A2, SLC9A9, SLCO5A1, SLFN12L, SLIT2, SMAP2, SMC5, SMCO3, SMIM19, SNAP91, SNCAIP, SNRPB, SNX6, SOHLH1, SORCS2, SORD, SOS2, SP4, SPATA31D1, SPATA31H1, SPATA7, SPEG, SPIRE2, SPNS3, SPPL2A, SPTB, SRC, SRPRB, SRSF1, SSTR3, ST6GALNAC4, STAM2, STEAP1, STIP1, STK39, STON1-GTF2A1L, STOX2, STRA6, STYK1, SUCLG2, SULT6B1, SVOP, SWI5, TAB3, TADA1, TANC2, TARBP2, TAS2R46, TASP1, TBC1D1, TBC1D9, TBX1, TBX6, TCF15, TCF3, TCTN2, TEDC2, TEKT3, TESK2, TF, TFCP2L1, TFEC, TGFBRAP1, TGIF2LX, THSD4, THUMPD3, TIAM1, TIAM2, TINAG, TIPE2, TLN2, TLR6, TM4SF19, TM7SF3, TMED3, TMEFF2, TMEM108, TMEM115, TMEM255B, TMEM38B, TMOD1, TMOD4, TMPRSS11F, TMPRSS9, TMTC1, TNC, TNFRSF17, TNR, TNRC6A, TNRC6B, TONSL, TOPAZ1, TOR3A, TP53, TP53I13, TPMT, TPRA1, TPRX1, TRAPPC12, TRIM28, TRIM32, TRIM38, TRPA1, TRPC6, TRPM3, TSGA10, TSPEAR, TTC21B, TTC27, TTC5, TTC8, TTLL7, TTN, TUBA1A, TUBA1C, TULP1, TULP2, TUT1, UBE2S, UBE4A, UBFD1, UGT2A1, UGT2B10, UGT2B28, ULK1, USF3, USH2A, USP13, USP20, USP26, USP29, USP53, USP54, USP9X, VARS1, VASN, VCX3A, VEGFD, VENTX, VILL, VLDLR, VPS33B, VPS53, VPS72, VWC2, WARS1, WASHC5, WDFY4, WFS1, WIZ, WSCD2, XPO7, YBX2, YTHDC2, ZBP1, ZBTB4, ZC2HC1A, ZC3HAV1, ZCCHC8, ZDBF2, ZDHHC5, ZFHX2, ZFP69B, ZNF124, ZNF160, ZNF181, ZNF195, ZNF214, ZNF284, ZNF302, ZNF335, ZNF423, ZNF445, ZNF469, ZNF516, ZNF517, ZNF529, ZNF534, ZNF592, ZNF594, ZNF597, ZNF598, ZNF654, ZNF668, ZNF687, ZNF703, ZNF711, ZNF727, ZNF749, ZNF783, ZNF827, ZNF880, ZNF99, ZP3, ZRANB3, ZSCAN1, ZSCAN2, ZYX
Column: 13073_2019_654_MOESM2_ESM.xlsx-HDC142_tsv-gene_name

Genes (585): ABCA1, ABCA13, ABCA3, ABCB8, ABCC10, ABCC4, ABCC9, ABR, ACO2, ACSM2B, ACTN2, ACTR1B, ADAM20, ADAMTS16, ADARB1, AGA, AGAP2, AGRN, AHNAK2, AKAP12, AKAP9, AKR7A3, ALMS1, ALS2, ANK2, ANK3, ANKIB1, ANKS6, ANTKMT, APC, APOE, ARFGAP1, ARHGAP10, ARMCX5-GPRASP2, ARMH4, ASAH1, ASAH2, ASAP1, ASB16, ATP1A4, ATP2A1, ATP8A2, AUNIP, AVIL, B3GNT3, B4GALNT4, BAD, BAHD1, BAZ1A, BAZ2B, BLK, BLTP1, BLTP3B, BNC2, BOP1, BRCA2, BRINP3, BRME1, C10orf88, C1QL1, C3orf80, C6, CACNA1H, CACNA1I, CACNA1S, CACYBP, CADM3, CADM4, CAMKK1, CAMSAP1, CAPN7, CARD10, CBX7, CCDC116, CCDC178, CCDC82, CCNB2, CCNF, CD163, CD163L1, CD200R1L, CD207, CD320, CD68, CDCA2, CDK4, CDSN, CEL, CEP20, CEP78, CEP89, CFAP46, CHAT, CHD9, CHRM4, CHST6, CHTF18, CIC, CLEC14A, CLPTM1, CLUH, CLVS1, CNP, CNTLN, COL10A1, COL22A1, COL4A4, COPA, COX18, CPD, CPEB2, CRAMP1, CRIP3, CSMD3, CSNK1G1, CTNNA2, CTNNA3, CTSD, CTTNBP2, CUL7, CX3CR1, CYP2B6, DAB2IP, DACT2, DBR1, DCAF6, DDR1, DDX19B, DECR2, DHX33, DHX36, DIO3, DIS3L2, DISP1, DMAC2, DMBT1, DNAH1, DOHH, DOP1B, DPYSL3, DSEL, DUOX1, DUSP8, ECH1, EEPD1, EIF2AK3, EMC10, EML1, EPAS1, EPHA3, EPHB1, EYS, F5, FAM111B, FAM124A, FAM180A, FAM181A, FAM181B, FAM20C, FAM53A, FANCF, FAT1, FAT3, FBF1, FBLN7, FBN3, FBXO2, FBXO33, FCAMR, FCHO1, FGA, FGF19, FGF3, FKRP, FMN2, FN1, FPGT-TNNI3K, FUT4, GALNT9, GAMT, GAS2L3, GBGT1, GBP7, GET4, GIGYF2, GLI3, GOLGA6L2, GORASP1, GPR146, GPR18, GPR34, GRB7, GRIN3B, GSTA1, GSX1, GTF3C1, GTSE1, GZF1, HAUS6, HDAC7, HDLBP, HEATR6, HERC3, HERC6, HHLA1, HLA-A, HLA-DOA, HMCN1, HMOX2, HNF1B, HOXC10, HSPA9, HYAL1, IDI1, IFIH1, IFNA5, IFT172, IKZF4, IMMT, IMPG2, INKA1, INO80D, INSRR, IPMK, IPO11, IQCN, ITGA7, JMJD1C, JMJD8, KANK2, KAT6B, KCNF1, KCNK10, KCNK9, KCNQ2, KCP, KIAA0586, KIAA1755, KIF2B, KIR3DL3, KIZ, KLHL1, KLHL31, KLRC4-KLRK1, KMT2D, KRT76, LAMA5, LAMB1, LAMC3, LCE5A, LDAH, LENG1, LILRB1, LILRB4, LINGO1, LRBA, LRP1, LRP2, LRRC14, LRRN2, LRRN4, LRTOMT, LURAP1L, LY6G5B, MACC1, MAN1A1, MAP2, MAP2K2, MAP3K9, MAPK13, MCM3AP, MDC1, MED13, MEFV, MICAL2, MICALL2, MINK1, MNDA, MORC2, MRC2, MRI1, MROH5, MRPS10, MSANTD1, MSX1, MTSS1, MUC16, MUC20, MUC3A, MUC4, MUC5AC, MUC6, MUC7, MYADML2, MYCN, MYH7, MYO16, MYO3B, MYPN, N4BP1, NBEAL2, NCAPH, NCOR1, NCOR2, NDST4, NDUFA9, NEGR1, NFASC, NHLRC4, NHSL1, NID1, NIPSNAP3B, NKX1-1, NLRP13, NOC4L, NOLC1, NOP53, NQO2, NRG1, NRG3, NUBP2, NUDT16, NUP155, NUP210L, NUPR1, OBSCN, OGDHL, OGFR, OPN1SW, OR10A3, OR13C2, OR13F1, OR2T29, OR2T5, OR4D6, OR7A5, OSBPL3, OSGIN2, OTOGL, OTOP2, P2RX5, PABIR3, PAF1, PAIP1, PALS1, PAN2, PANX2, PAPOLA, PARG, PARP10, PAX1, PCDH10, PCDH12, PCDHA10, PCDHA11, PCDHB2, PCDHB5, PCDHB8, PCM1, PCNX1, PDPR, PEX6, PFAS, PGM2, PHKA2, PIAS4, PIKFYVE, PJVK, PKD1L1, PKDREJ, PKHD1, PKN3, PKP1, PLCE1, PLEC, PLEKHD1, PLEKHH3, PLPP7, PLPPR4, PLXNA4, PLXNB1, PMPCB, PNKP, PNO1, POLR2H, POU5F1B, PPEF2, PPHLN1, PPM1D, PPP1R10, PRB1, PRDM1, PRKAG2, PRKD1, PRKDC, PRR14L, PRSS2, PSMD8, PSTPIP1, PTPRN, PTPRQ, PTPRS, PTTG2, PZP, RAB32, RALGAPA2, RASD2, RASSF4, RBM15, RCHY1, RECQL5, REDIC1, RFPL4AL1, RHNO1, RIMBP2, RIMS2, RIN1, ROBO1, ROBO2, RP1, RPTOR, RRP9, RUFY2, RYR3, S100A13, S1PR4, SALL1, SANBR, SAP25, SASH1, SCGB1A1, SCLT1, SCN10A, SCN2A, SCN5A, SDAD1, SDHA, SDK1, SDK2, SEC14L2, SEMA3A, SEPTIN14, SERPINA3, SF3A1, SGCE, SHANK2, SHBG, SHPRH, SIGLEC7, SIK3, SIPA1, SLC22A25, SLC2A4RG, SLC34A3, SLC35F5, SLC7A2, SMCO4, SMO, SNED1, SORCS2, SPART, SPEG, SPSB3, SPTA1, SPTBN5, SRARP, STAG3, STARD5, STN1, STPG3, SUOX, SUSD5, SYNJ1, SYNJ2, SYNPR, SYPL1, TAAR1, TAF15, TAF4B, TANC2, TBC1D19, TBC1D2, TBCD, TCERG1L, TCF3, TCN2, TDRD9, TENM2, TET1, TET3, TEX15, TEX47, TFEB, TFR2, THAP7, TLE3, TMC7, TMEM126A, TMEM215, TMEM236, TMEM238, TMEM244, TMEM255B, TMPRSS11F, TNC, TNRC6A, TOGARAM1, TP53, TRA2A, TREML1, TRIM42, TRIM55, TRIM64B, TRMT1, TRMT1L, TRPC4, TRPM3, TRPM4, TRPM5, TSHZ3, TSPEAR, TTN, TULP2, UBASH3B, UBQLN4, UBR4, UBR5, UGT1A9, UGT2B10, UGT2B4, UNC80, URB2, USP4, UTP20, UTP6, UVRAG, VEGFA, VPS13A, VPS13D, VWCE, VWDE, WASHC4, WASHC5, WDFY3, WDR17, WFS1, WIPF3, WNK3, WNT3, YAP1, YTHDF3, ZBED2, ZBTB1, ZC3H7A, ZFAT, ZFP57, ZFTA, ZKSCAN2, ZMYM2, ZNF100, ZNF12, ZNF155, ZNF17, ZNF215, ZNF226, ZNF318, ZNF324B, ZNF419, ZNF423, ZNF493, ZNF503, ZNF536, ZNF540, ZNF611, ZNF658, ZNF700, ZNF71, ZNF717, ZNF728, ZNF865, ZNFX1, ZPBP2, ZPLD1, ZSCAN1, ZSCAN5B
Column: 13073_2019_654_MOESM2_ESM.xlsx-HDC82_tsv-gene_name

Genes (506): A3GALT2, AARS2, ABI3, ACOT11, ADAM11, ADAM8, ADAMTS13, ADAMTS4, ADAT3, ADD1, ADGRG3, ADGRL1, AGER, AKAP6, ALDH3B1, ALG1L2, ALMS1, ANGPTL3, ANK3, ANKLE1, AP3B1, APAF1, APBA2, APC, APOB, ARHGAP10, ARID1A, ASCC3, ATF2, ATP11B, ATP6V0A4, ATXN1, B4GALNT2, BCL2L14, BCR, BRAP, BRCA2, C2CD3, CABLES1, CACNA1B, CACNA1D, CACNA1H, CAPN3, CARS1, CATSPER1, CBFA2T3, CBS, CBX8, CCDC9, CCNO, CD19, CDC40, CDC42BPG, CDH23, CDHR1, CDK10, CDSN, CEACAM16, CEACAM21, CEACAM5, CEL, CEP170, CEP78, CEP89, CEP97, CFAP43, CFH, CFHR3, CHPF2, CHST12, CIZ1, CNTF, CNTN6, COL16A1, COL1A1, COL25A1, CRAMP1, CREG2, CRLF3, CRTC1, CSMD1, CSNK2A3, CTSA, CWF19L1, CXCL12, CYP27A1, CYP2A7, CYP2D6, CYP2S1, CYTL1, DACT1, DAPK1, DBF4B, DCHS1, DCHS2, DDX10, DENND4C, DGKH, DIPK2A, DIS3, DNAH1, DNAH3, DNAH8, DNER, DOCK9, DPY19L4, DRD2, DTL, DUSP12, DYNC1LI2, DYSF, DZANK1, E4F1, EGFL7, EIF3B, EIF4EBP1, ELFN2, EN1, ENTREP2, EP400, EPS8, ERICH6, EXD3, FAM186B, FAM81A, FAN1, FARSB, FASLG, FASN, FASTKD4, FBN3, FCRL5, FCSK, FERRY3, FGD5, FGF4, FGR, FLCN, FMN2, FMNL2, FMO5, FOCAD, FOLR3, FOXD1, FOXE1, FREM3, FRMPD2, FSCN1, FSCN2, FYB1, GAL3ST2, GAP43, GAREM2, GATA2, GATA3, GCK, GCKR, GDAP1L1, GDPD5, GIGYF2, GLI3, GLI4, GNL3L, GOLGA6L2, GOLGA7, GORASP2, GP6, GREB1, GRIA2, GRIK1, GRIK3, GRM1, GTF3C3, GZMA, H2BC26, HAUS6, HCN3, HEATR5B, HEPHL1, HHLA2, HOXD8, HR, HSPA8, HSPH1, HTRA2, HYDIN, IFI16, IGSF9B, IL34, IL36B, IMPG1, IPCEF1, IQGAP3, IRX2, ITGAE, ITIH1, ITPR2, JAKMIP1, KCNA5, KCNB2, KCNH2, KCNJ12, KCNJ18, KIF26B, KL, KLHDC1, KMT2D, KRT76, LAMA5, LAMB3, LAMC3, LARS1, LDB1, LEKR1, LIG1, LIX1, LMOD3, LNPK, LRP1, LRP1B, LRP2, LRP3, LRRC23, LRRK1, LRTM3, LYPD4, MACF1, MALRD1, MAML2, MAN2B1, MAP2K7, MAP3K5, MBD1, MCM7, MDC1, MED12L, MED25, MEOX2, MESP1, METTL23, MFN2, MLLT10, MLXIPL, MMP28, MPHOSPH8, MPL, MRGPRD, MRM2, MROH2A, MROH7, MRPL47, MRRF, MRTFB, MSL2, MTHFD1L, MTMR8, MUC16, MUC3A, MUC5AC, MUC7, MUCL1, MUS81, MYH1, MYH9, MYL7, MYO16, MYO18B, MYO7B, MZT2A, NADSYN1, NALF1, NBEAL1, NDUFS1, NEB, NECTIN1, NECTIN2, NEK11, NEK8, NEURL4, NEXMIF, NGDN, NID1, NINJ1, NOL6, NOS2, NOX5, NPAT, NRAP, NUMA1, NUP188, NUP214, NUP50, NUP93, NWD1, NXF1, NXPE2, ODF2L, OGDHL, OGFOD2, OR12D2, OR13C2, OR1B1, OR1L8, OR4C6, OR4D10, OR4D9, OR51F2, OR51I2, OR52L1, OR56B1, OSBPL7, PARP15, PARP3, PATZ1, PAX8, PCDH10, PCDH17, PCDH9, PCDHGA1, PCDHGA3, PCDHGB6, PCDHGC4, PCLO, PCNX1, PCNX3, PDE5A, PDK3, PDZD2, PHF3, PIPOX, PKD1, PKD1L1, PKHD1L1, PKN3, PKP4, PLAAT2, PLAAT5, PLAU, PLCG2, PLCH2, PLIN1, PLIN4, PLS1, PLXNA3, PMS2, POLA2, POPDC2, POSTN, PPIE, PPP2R3A, PRB1, PRB2, PRDM10, PRG4, PROSER1, PRPF18, PRSS2, PRSS50, PRSS56, PTPRB, PTPRQ, PTPRS, PTPRZ1, PUM2, RAD9B, RAMP3, RAPGEF4, RB1, RBM28, RFNG, RFX6, RNF157, RPH3A, RPL31, RPRD2, RPS24, RPS6KA4, S100A1, S100P, SAGE1, SART1, SAXO4, SBSPON, SCAF4, SCRIB, SEMA5A, SENP3, SERPING1, SET, SETBP1, SF3B2, SFRP5, SHCBP1, SIRPB1, SLC12A1, SLC15A1, SLC29A3, SLC35A5, SLC35F5, SLC44A3, SLC45A2, SLC7A13, SMC4, SMIM3, SMIM5, SMTN, SMYD1, SNAPC3, SNAPC4, SNED1, SNX2, SP1, SPATS2, SPEF2, SPHKAP, SPTAN1, SPTB, SPTBN5, STC2, STRN4, SUN2, SURF4, TAAR5, TAAR6, TAF1, TANC1, TBC1D8, TCHH, TCTN2, TECTA, TENM1, TEX38, TG, TGFB1I1, TIGIT, TMED6, TMEM132D, TMEM145, TMEM201, TMEM255B, TMEM38A, TMEM80, TNC, TOGARAM2, TOM1, TOMM20L, TOPORS, TPBG, TPRX1, TRAK1, TRANK1, TRAP1, TRAPPC2L, TRAPPC9, TRIM29, TRIM50, TRIP6, TRPA1, TRRAP, TSPAN18, TTBK1, TTN, TUSC1, TUSC3, TWIST1, UBAC1, UNC80, USHBP1, USO1, USP20, USP36, USP43, USP49, VSIG4, VWA2, WDR27, WDR87, WDR91, WIPF3, XCR1, XKR7, XPNPEP1, YLPM1, ZBTB39, ZC3H6, ZEB1, ZFHX4, ZFP62, ZIC1, ZNF124, ZNF148, ZNF226, ZNF229, ZNF319, ZNF335, ZNF33B, ZNF433, ZNF474, ZNF484, ZNF506, ZNF541, ZNF554, ZNF611, ZNF662, ZNF827, ZSCAN30
Column: 13073_2019_654_MOESM2_ESM.xlsx-HRA16_tsv-gene_name

Paper: PMC6599263 (part 5 of 14)
